Paper: PMC10510063
Gene lists read by software from the paper's tables and supplementary files (Rummagene). Names were converted to human gene symbols, whatever the organism studied; row order is not kept.

Column: mmc2.xlsx-Sheet1-Unnamed_1
Caption: Tnfr2flox/flox colonic epithelium at d 12 (Figures 3B’–3B”). When compared against a reference atlas (**Table S1**)  Table S1. Reference gene lists used for gene set enrichment analysis of differential expression between TNFR2-deficient and wildtype cells, related to main Figure 3
Genes (16): BCAS1, CAPN9, CLCA1, FCGBP, FER1L6, GCNT3, MUC1, MUC2, RAB27A, RAP1GAP, REP15, SPINK1, SYT7, SYTL2, TFF3, ZG16

Column: mmc2.xlsx-Sheet1-Unnamed_2
Genes (42): ACTA1, AGR2, ALDH1B1, ATOH1, ATP2C2, BCAS1, BEST2, CAMK2N1, CLCA1, CLPS, ERLN, ERN2, FCGBP, FOXA3, GALNT12, GALNT7, GCNT3, GUCA2A, HEPACAM2, HGFAC, HPD, HSD11B2, ITPR1, KLK1, LRRC26, MUC2, NDRG1, P2RX4, RAMP1, RASD1, REG4, REP15, RNF186, SELENOM, SLC12A2, SLC12A8, SPINK4, SYTL2, TFF3, THBS1, TSPAN13, TXNDC5

Column: mmc2.xlsx-Sheet1-Unnamed_3
Genes (44): ACE2, APLP1, AVPR1B, BEX2, CACNA1A, CAMK2B, CCK, CHGA, CHGB, CLDN14, CPLX2, CRYBA2, ETV1, GCG, GFRA3, HHEX, INSL5, INSM1, KCNK3, MAP2, NEFM, NEUROD1, NKX2-2, NTM, PAPPA2, PCSK1, PCSK1N, PEG3, PIEZO2, PTPRN, PYY, RBP4, RESP18, RIMBP2, RPRM, SCG2, SCG5, SCGN, SCN3A, SCT, SEZ6L2, SNAP25, SST, UCHL1

Column: mmc2.xlsx-Sheet1-Unnamed_4
Genes (8): CHAT, DCLK1, GFI1B, GNAT3, IL25, PLCB2, POU2F3, TRPM5

Column: mmc2.xlsx-Sheet1-Unnamed_5
Genes (35): AQP8, ATP12A, CCNG2, CDHR2, CDHR5, CEACAM20, CLIC5, CTSS, DMBT1, ENO3, EPS8, FHL1, FXYD4, KRT20, LYPD8, MEP1A, MXD1, MYH14, MYO15B, NR1I3, NT5E, PLS1, PMP22, PRDX6, RHOC, SAA1, SELENOP, SLC15A1, SLC26A3, SLC40A1, SLC44A4, SLCO2A1, ST3GAL4, SULT1B1, TGM3

Column: mmc2.xlsx-Sheet1-Unnamed_6
Genes (48): BIRC5, CCDC34, CCNA2, CCNB2, CDC20, CDCA3, CDCA8, CDK1, CENPA, CENPE, CENPF, CENPV, CKS2, GPX2, H1-5, H2AC8, H2AX, H2AZ1, H2AZ2, HMGB2, HMGN2, HMMR, KCNE3, KIF23, LMNB1, MKI67, NUSAP1, PBK, PCDH17, PCLAF, PRC1, RACGAP1, RAD21, RNF186, SMC2, SMC4, SPC24, STMN1, TMPO, TOP2A, TPX2, TTR, TUBA1B, TUBB, TUBB4B, TYMS, UBE2C, UBE2S

Column: mmc2.xlsx-Sheet1-Unnamed_7
Genes (48): ACSM3, ADH1A, AGR2, ANXA11, ARC, ATP8B1, B3GNT7, CALML4, CBR1, CD24, CDX1, CELA1, CHPT1, CMAS, CSRP2, CYBA, FAM3D, FUT9, GIPC2, GMDS, GOLM1, GPX2, GSR, HES1, HEXB, HOOK1, KCNE3, KRT18, MECR, MLEC, NANS, NT5C, PAFAH1B3, PCDH17, PGLYRP1, PPP1R1B, RNF149, SEC11C, SLC12A2, SLC35A3, SOX4, ST3GAL6, ST6GALNAC6, SUCLG1, TSPAN3, TSPAN8, TSTD1, TTR

Column: mmc2.xlsx-Sheet1-Unnamed_8
Genes (41): ACSM3, AREG, B3GNT7, CELA1, CSRP2, DMBT1, EDN2, ETHE1, FRAT2, FXYD4, GFPT1, GMDS, GPRC5A, GUCA2A, HBEGF, ID1, IFRD1, KRT19, KRT8, LGALS4, MAOA, MGST3, MYO1A, NR1I4, PHGR1, PIGR, SELENBP1, SEMA4G, SLC5A8, SLC60A1, SLC6A14, SMIM24, SYCN, TFCP2L1, THBS4, TMPRSS2, TRIB1, TSPAN1, TSPAN8, TSTD1, WFDC2
